Paper: PMC13633245 (part 1 of 2)
Source: Rummagene, which extracts columns of genes from supplementary tables. Genes are given as human symbols even where the study used another organism, and not in the table's order.

Column: 41398_2026_4301_MOESM4_ESM.xlsx-Down_Annotation-MyList; 41398_2026_4301_MOESM4_ESM.xlsx-Down_Annotation-Gene_Symbol
Genes (9): ABCG2, CAVIN2, LRATD2, MARVELD2, OCLN, SLC19A3, SLC38A5, SLC52A3, USHBP1

Column: 41398_2026_4301_MOESM4_ESM.xlsx-Up_Annotation-MyList
Genes (222): ACSL5, ADAMTS1, ADAMTS9, ADCY4, ADM, AKR1D1, ALAS2, ANGPTL4, ARID5A, ARL5B, ATF3, ATP10D, ATP11C, ATP8B1, B3GNT5, B4GALT1, BATF2, BAZ1A, BCL2L14, BCL3, BIRC3, BST2, BTG2, C1R, C1orf54, CASP10, CASP7, CASP8, CCL2, CCL4, CCL8, CCN1, CD163, CD274, CD40, CD44, CD74, CD80, CDHR4, CDKN1A, CEBPB, CEBPD, CEMIP2, CEP152, CFB, CIITA, CISH, CLEC2B, CLIC2, CNGA4, COL4A1, CSF2RB, CSRNP1, CSRP2, CTSL, CTSS, CXCL10, CXCL11, CXCL2, CXCL9, DAPP1, DDX60, DEPP1, DHX58, DRAM1, DTX3L, DUSP2, DUSP5, ECM1, ECSCR, EDN1, EMILIN2, EMP1, EPSTI1, ERAP2, ETV7, FABP4, FAM111A, FAM111B, FAM167B, FN1, FOS, FOXS1, GBP1, GBP2, GBP5, GCH1, GCNT1, GNG11, GPC5, GPR4, HBB, HCK, HERC5, HERC6, HGF, HK2, HLA-DRA, ICAM1, IER3, IFI27, IFI44, IFI44L, IFIH1, IFIT1, IFIT2, IL15, IL4R, IRF1, IRF4, IRF8, ISG15, ITGA1, ITGB3, KCNJ2, KYNU, LCN2, LCP2, LPAR6, LRRC32, LYN, MAFF, MAP3K8, MLKL, MOB3C, MOV10, MR1, MS4A7, MT1A, MT4, MX2, MYD88, NABP1, NFKB1, NFKB2, NFKBIZ, NLRC5, NMI, NRAP, NUAK2, OSMR, PARP12, PARP14, PARP9, PGM2, PHF11, PI4K2B, PLA2G2D, PLAT, PLAUR, PLEK, PLSCR1, PMAIP1, PRDM1, PSMB8, PSMB9, PTGS2, RAI14, RDH10, REL, RELL1, RGS20, RHBDF2, RHOJ, RIGI, RIN3, RIPK3, ROBO4, RSAD2, S100A8, SAMD9, SAMSN1, SBNO2, SELP, SERPINE1, SLC2A5, SLC39A8, SLC7A2, SLCO4A1, SMAGP, SOCS1, SOCS3, SRGN, STAT5A, STK3, STX11, TAL1, TAP1, TAP2, TCIRG1, TEAD4, TFEC, TFPI2, TGIF1, TGM2, THBD, THBS1, TIFA, TIMP1, TLR2, TLR4, TM4SF1, TNFAIP3, TNFRSF12A, TRAF1, TRIB1, TRIM21, TRIM56, TRIP10, TTR, TUBB6, UBD, UBE2L6, UNC93B1, USP18, VAV1, VCAM1, VEGFC, XAF1, YBX3, ZBP1, ZFP36

Column: 41398_2026_4301_MOESM4_ESM.xlsx-Up_Annotation-Gene_Symbol
Genes (223): ACSL5, ADAMTS1, ADAMTS9, ADCY4, ADM, AKR1D1, ALAS2, ANGPTL4, ARID5A, ARL5B, ASIP, ATF3, ATP10D, ATP11C, ATP8B1, B3GNT5, B4GALT1, BATF2, BAZ1A, BCL2L14, BCL3, BIRC3, BST2, BTG2, C1R, C1orf54, CASP10, CASP7, CASP8, CCL2, CCL4, CCL8, CCN1, CD163, CD274, CD40, CD44, CD74, CD80, CDHR4, CDKN1A, CEBPB, CEBPD, CEMIP2, CEP152, CFB, CIITA, CISH, CLEC2B, CLIC2, CNGA4, COL4A1, CSF2RB, CSRNP1, CSRP2, CTSL, CTSS, CXCL10, CXCL11, CXCL2, CXCL9, DAPP1, DDX60, DEPP1, DHX58, DRAM1, DTX3L, DUSP2, DUSP5, ECM1, ECSCR, EDN1, EMILIN2, EMP1, EPSTI1, ERAP2, ETV7, FABP4, FAM111A, FAM111B, FAM167B, FN1, FOS, FOXS1, GBP1, GBP2, GBP5, GCH1, GCNT1, GNG11, GPC5, GPR4, HBB, HCK, HERC5, HERC6, HGF, HK2, HLA-DRA, ICAM1, IER3, IFI27, IFI44, IFI44L, IFIH1, IFIT1, IFIT2, IL15, IL4R, IRF1, IRF4, IRF8, ISG15, ITGA1, ITGB3, KCNJ2, KYNU, LCN2, LCP2, LPAR6, LRRC32, LYN, MAFF, MAP3K8, MLKL, MOB3C, MOV10, MR1, MS4A7, MT1A, MT4, MX2, MYD88, NABP1, NFKB1, NFKB2, NFKBIZ, NLRC5, NMI, NRAP, NUAK2, OSMR, PARP12, PARP14, PARP9, PGM2, PHF11, PI4K2B, PLA2G2D, PLAT, PLAUR, PLEK, PLSCR1, PMAIP1, PRDM1, PSMB8, PSMB9, PTGS2, RAI14, RDH10, REL, RELL1, RGS20, RHBDF2, RHOJ, RIGI, RIN3, RIPK3, ROBO4, RSAD2, S100A8, SAMD9, SAMSN1, SBNO2, SELP, SERPINE1, SLC2A5, SLC39A8, SLC7A2, SLCO4A1, SMAGP, SOCS1, SOCS3, SRGN, STAT5A, STK3, STX11, TAL1, TAP1, TAP2, TCIRG1, TEAD4, TFEC, TFPI2, TGIF1, TGM2, THBD, THBS1, TIFA, TIMP1, TLR2, TLR4, TM4SF1, TNFAIP3, TNFRSF12A, TRAF1, TRIB1, TRIM21, TRIM56, TRIP10, TTR, TUBB6, UBD, UBE2L6, UNC93B1, USP18, VAV1, VCAM1, VEGFC, XAF1, YBX3, ZBP1, ZFP36

Column: 41398_2026_4301_MOESM6_ESM.xlsx-Shared-gene_name
Genes (224): ABCG2, ACSL5, ADAMTS1, ADAMTS9, ADM, AKR1D1, ANGPTL4, ARHGAP29, ARHGAP31, ARID5A, ARL5B, ATF3, ATP10A, ATP10D, ATP11C, ATP8B1, B3GNT5, B4GALT1, BATF2, BAZ1A, BCL2L14, BCL3, BIRC3, BST2, BTG2, C1R, C1orf54, CASP10, CASP7, CASP8, CAVIN2, CCL2, CCL4, CCL8, CCN1, CD274, CD320, CD40, CD44, CD74, CDH5, CDHR4, CDKN1A, CEBPB, CEBPD, CEMIP2, CEP152, CFB, CIITA, CISH, CLEC2B, CLIC2, CNGA4, COL4A1, CSF2RB, CSRNP1, CSRP2, CTSL, CTSS, CXCL10, CXCL11, CXCL2, CXCL9, DDX60, DEPP1, DHX58, DRAM1, DTX3L, DUSP1, DUSP2, DUSP5, ECM1, ECSCR, EDN1, EHD4, EMILIN2, EMP1, EPSTI1, ETV7, FAM111A, FAM111B, FAM167B, FN1, FNDC3B, FOS, FOXS1, GBP1, GBP2, GBP5, GCH1, GNG11, GPC5, GPR4, HERC5, HERC6, HGF, HK2, HLA-DRA, HRH1, ICAM1, IER3, IFIH1, IFIT1, IFIT2, IGFBP4, IL15, IL4R, IRF1, IRF4, IRF8, ISG15, ITGB3, KCNJ2, KYNU, LCN2, LPAR6, LRATD2, LRRC32, LYN, MAFF, MAP3K8, MCL1, MLKL, MOB3C, MOV10, MS4A7, MT1A, MX2, MYD88, NABP1, NFKB1, NFKB2, NFKBIA, NFKBIZ, NLRC5, NMI, NRAP, NUAK2, OCLN, OSMR, PARP12, PARP14, PARP9, PGM2, PHF11, PI4K2B, PLA2G2D, PLAT, PLAUR, PLEK, PLSCR1, PMAIP1, PPP1R18, PRDM1, PSMB8, PSMB9, PSME2, PTGS2, RAI14, RBMS2, RDH10, REL, RELL1, RHBDD1, RHBDF2, RHOJ, RIGI, RIN3, RIPK3, RNF19B, RSAD2, S100A8, SAMD9, SAMHD1, SBNO2, SELP, SERPINE1, SLC19A3, SLC38A5, SLC39A8, SLC52A3, SLC7A2, SLCO4A1, SOCS1, SOCS3, SOD2, STAT3, STAT5A, STK3, STX11, TAL1, TAP1, TAP2, TCIRG1, TEAD4, TFEC, TFPI2, TGM2, THBD, THBS1, TIFA, TIMP1, TLR2, TLR4, TM4SF1, TNFAIP3, TRAF1, TRIB1, TRIM21, TRIM56, TRIP10, TTF2, TUBB6, UBD, UBE2L6, UNC93B1, USHBP1, USP18, VCAM1, VEGFC, XAF1, YBX3, ZBP1, ZFP36

Column: 41398_2026_4301_MOESM6_ESM.xlsx-Unique_to_bulkRNA-gene_name
Genes (41): ADCY4, ALAS2, ANGPT2, C4A, CD163, CD80, DAPP1, ERAP2, FABP4, FGR, FZD7, GCNT1, GPX3, HBB, HCK, IFI44, IFI44L, ITGA1, LCP2, LMO2, MARVELD2, MR1, MT4, PGPEP1, PREX2, RGS20, RNASEL, ROBO4, SAMSN1, SLA, SLC2A5, SMAGP, SRGN, TAPBPL, TGFB1, TGIF1, TNFRSF12A, TNFRSF1A, TTR, VAV1, VCL

Column: 41398_2026_4301_MOESM6_ESM.xlsx-astrocyte-gene
Genes (319): A1CF, AATF, ABLIM2, ACSBG1, AFF2, AMIGO1, AMMECR1, AMPH, ANO4, ANO5, ANTXR2, APOD, ARG2, ARHGEF37, ARMC10, ATP6AP1, ATP6V1A, ATP6V1C2, B3GNT9, B4GALT1, BAG2, BPHL, BST1, BZW2, C8orf89, CALCRL, CAMKK2, CAPS2, CARD19, CASS4, CCDC15, CCT3, CCT5, CCT6A, CDH6, CDHR1, CDIPT, CDK8, CDV3, CEBPD, CEP290, CFL2, CHORDC1, CHSY1, CIPC, CLDND1, CLIP3, CLN8, CLUH, CNTD1, COA5, COA8, COL23A1, COPG1, COQ2, COX10, COX17, COX19, COX7B, CPLX4, CRY2, CTIF, CTNNA3, CTTNBP2NL, CXCL10, DBN1, DDIAS, DHTKD1, DLGAP1, DLGAP4, DNAAF9, DOCK10, DOCK3, DPP3, DRAP1, DTNBP1, EBI3, EBNA1BP2, EFNA1, EIF4EBP2, ELK4, EML6, ENTREP2, ENY2, EPCIP, ETV6, EXOC6, FAM133B, FAM187A, FAU, FBXO34, FEZ1, FHAD1, FLACC1, FNBP1, FOS, FOSL2, GADD45B, GFAP, GLI3, GNG4, GRAMD1C, GRK2, H2AC6, H2AZ1, H2BK1, HGF, HIPK1, HMGN3, HOMER1, HRH1, HS6ST1, HSBP1, HSPA8, HVCN1, IDH1, IFNAR1, IFNAR2, IPMK, IQSEC2, ISYNA1, ITGB1BP2, ITM2C, JUNB, KBTBD8, KCNC3, KCTD13, KCTD7, KDM3A, KIF2A, KIF2C, LAMTOR5, LARP1B, LDHD, LIMD1, LIX1, LNPK, LNX2, LONRF1, LPGAT1, LRIT1, LTBP3, LURAP1, MACIR, MAP1LC3A, MBOAT7, MGARP, MGAT4A, MLF2, MOG, MPP3, MRAS, MRPL33, MTCH1, MTCL1, MYO18A, N4BP2, NAPB, NARF, NCCRP1, NDFIP2, NEK6, NFIL3, NIM1K, NKAIN1, NME2, NPTN, NR2C2, NSUN7, NUAK2, NUFIP1, NUP93, OAZ1, OGFOD3, OPALIN, ORAI2, OSBPL3, OSMR, OSTF1, PADI2, PDE11A, PDGFRL, PEG3, PELO, PHOSPHO2, PI4K2A, PLEKHA1, PLEKHA2, PLLP, PLPP7, PLXNA1, PLXNA2, PLXNB1, PNKD, PPARD, PPFIBP1, PPP1CB, PPP1CC, PPP1R14A, PPP2R2C, PPRC1, PRDM2, PRICKLE4, PRIM2, PRKCA, PRMT7, PRPF8, PRPSAP2, PRR7, PRRT3, PSRC1, PUSL1, RACK1, RAMP3, RANBP6, RAVER2, RCBTB2, RER1, REXO5, RGS8, RIMS1, RMDN1, RNF152, RNF7, ROCK2, ROR1, RPL12, RPL21, RPL28, RPL29, RPL35, RPL7A, RPLP0, RPLP1, RPS11, RPS19, RPS2, RPS20, RPS27A, RPS5, RPS6KA6, RPS8, RRAGD, RSPH3, SDCCAG8, SEMA6D, SERPING1, SLC12A2, SLC22A6, SLC39A7, SLC8A2, SLC9A6, SMC1B, SNRNP48, SNTB1, SOCS3, SOCS6, SPATS2, SPOCK1, SPSB1, SPSB2, SRRM3, SRSF6, STARD8, STAT3, STON2, STRBP, STX1A, SYBU, SYNJ2, SYNPO, SYS1, TBC1D24, TBXAS1, TFDP1, THRA, TIMM10B, TM2D2, TM7SF3, TMED10, TMEFF2, TMEM192, TMEM254, TMEM265, TMEM50A, TMOD1, TNS3, TOR3A, TP53, TP53INP2, TPT1, TRAF3IP2, TRIP10, TSLIG1, TSPAN3, TSPAN31, TSPAN6, TTLL5, TTLL7, UBE2D1, UBE2V1, UGCG, UNC5B, USP20, UST, UXS1, VCAM1, VPS26B, WWP2, YPEL1, YWHAH, ZC3H8, ZC3HAV1L, ZMAT1, ZMAT3, ZNF358, ZNF529, ZSWIM4, ZYX

Column: 41398_2026_4301_MOESM6_ESM.xlsx-oligodendrocyte-gene
Genes (297): ABCA4, ABCA9, ABCC5, ABI1, ABL2, ABT1, ACSF2, ADARB1, ADIPOR1, ADSS1, AFG3L2, AGAP3, AKR7A2, ALDH3A1, ANKRD55, AP1S1, APEX2, ARF5, ARL2BP, ARLN, ARMC2, ARSK, ATL2, ATP13A2, ATP5PO, ATP6V0E2, ATP7A, BAD, BSCL2, C20orf96, C2CD2L, C9orf40, CAMK2G, CBR4, CCDC47, CCL2, CDADC1, CDC34, CEBPZOS, CELSR2, CEP112, CEP290, CETN2, CETN3, CFAP53, CHD5, CHST11, CHST7, CLPB, CNIH1, COA5, COQ10B, CORO1C, COX7A2, COXFA4, CPLX4, CPOX, CRELD1, CSNK1A1, CTNND1, CTSD, CTSF, CTTN, CXorf38, D2HGDH, DACH1, DDIAS, DDRGK1, DEAF1, DEGS2, DNA2, DNAAF9, DNAI4, DNAJB11, DNAJB5, DTX2, DUSP16, DYNLT2B, DYRK1B, EEF1D, EID1, ELMOD3, ELOB, EMC6, EMC7, EMC9, ERCC4, ETV5, EXOSC9, FAM13C, FAM199X, FAM204A, FAM234B, FAM237B, FAM3C, FAT2, FBXO45, FBXW8, FKBP1B, FKBP8, GATD3, GDE1, GDI1, GFOD2, GGH, GGPS1, GNA11, GPD1, GPSM2, H2BC26, HCFC1R1, HERC3, HIGD1A, HPRT1, HS6ST1, HSP90B1, HSPA12A, HSPA5, IDH3G, IMPG2, IQUB, ISCU, ITPK1, JPT1, KAT2A, KATNB1, KBTBD6, KCNAB1, KCNAB2, KCNC2, KCNIP2, KCTD13, KDELR1, KIAA0513, KIFAP3, KLHL15, KRABD3, KRT10, LIG1, LRP1B, LRRC57, LTA4H, LYPD1, MANEAL, MAP3K2, MAPRE1, MCC, MCTP1, METTL8, MIS12, MRGBP, MRPS22, MSH2, MTCH1, NAP1L4, NARS2, NCDN, NCOR2, NDUFA7, NDUFAF5, NIBAN3, NOL4L, NOP10, NOXRED1, NXN, OAZ1, OLFML2B, ORAI3, PAFAH1B1, PCDHGA4, PCMTD1, PDE2A, PDIA4, PFDN6, PIAS2, PIM3, PIN4, PIP5K1C, PLAC9, PLCB1, PLD3, PLEKHB2, PLPPR1, PMS2, POLR1E, POLR2G, PPARG, PPIP5K2, PPP1R14C, PPP1R15A, PPP2R3B, PRDX5, PRKAR2B, PTOV1, PTPA, PURA, PURG, RAB1B, RAB5C, RAC3, RAD54L2, RAMP3, RBBP9, RBM15, RIDA, RLIG1, ROGDI, RPA2, RPGRIP1, RPL36, RPL7A, RPS14, RTL6, SCN8A, SDC3, SELENON, SELENOT, SERINC5, SH3GLB1, SLC1A1, SLC20A1, SLC2A6, SLC37A3, SLC43A2, SLC66A2, SLC8A2, SLC9A4, SLC9A6, SLITRK5, SMC2, SNRK, SNRNP25, SNRPN, SOCS5, SORBS2, SSBP3, SSR3, STARD10, STIP1, STRC, TAOK1, TAOK2, TAOK3, TBC1D7, TCEANC, TENT5C, THAP12, TKT, TM2D1, TMA7, TMEM115, TMEM167B, TMEM181, TMEM231, TMEM43, TMEM63B, TMEM68, TMEM9B, TOLLIP, TPD52L1, TRAPPC5, TRIM2, TRIM32, TRPM3, TSEN2, TSHR, TSPAN12, TSPAN3, TTLL12, TTPA, TUFM, TUSC3, TYR, UBAP2, UBE2Q1, UBE2S, UBXN6, UCKL1, UQCC5, UROS, USP35, VAMP4, VARS1, VGLL4, VPS36, WDR45, WDR59, YPEL1, ZER1, ZFAND1, ZFPM2, ZMAT5, ZNF227, ZNF454, ZNF496, ZNF667, ZRANB1

Column: 41398_2026_4301_MOESM6_ESM.xlsx-opc-gene
Genes (38): ABTB3, ADGRB2, ANKRD55, APC, BCAP31, BFSP2, CD44, CNTNAP5, COL25A1, COX4I1, DMP1, DSTN, FAM204A, GPC5, HIGD1A, HSPA5, HSPH1, HYOU1, ICAM1, IGDCC3, KCNAB2, KCNJ6, LRPAP1, NPHP4, PCMTD1, PLPPR4, PRDX5, PRNP, PTK2B, RAMP3, SLC25A22, SMARCD3, SNRNP48, SYT17, TENM2, TTPA, VAMP2, VTCN1

Column: 41398_2026_4301_MOESM6_ESM.xlsx-endothelial-gene
Genes (2168): AASDH, AASDHPPT, ABCB7, ABCC3, ABCC6, ABCG1, ABCG2, ABHD11, ABHD14B, ABHD17B, ABHD17C, ABHD18, ABHD2, ABHD3, ABHD4, ABL2, ABLIM1, ABLIM3, ABRACL, ABRAXAS2, ABTB2, ACAD10, ACAD11, ACADL, ACAP2, ACBD5, ACE, ACKR1, ACKR3, ACO1, ACOT11, ACOT7, ACSF2, ACSL1, ACSL4, ACSL5, ACSM5, ACSS1, ACSS2, ACTG1, ACTN1, ACTR2, ACTR3, ACVR2A, ACVR2B, ADAM22, ADAM32, ADAM9, ADAMTS1, ADAMTS10, ADAMTS3, ADAMTS4, ADAMTS9, ADAMTSL3, ADAR, ADARB1, ADAT1, ADAT2, ADCK5, ADD3, ADGRA3, ADGRB3, ADGRE5, ADGRF5, ADGRG6, ADGRL4, ADHFE1, ADNP2, ADPRH, ADSL, ADSS2, AFAP1, AFAP1L1, AFF1, AFF4, AFG3L2, AGA, AGFG1, AGO2, AGPAT3, AGPAT4, AGTPBP1, AHI1, AHSA1, AIF1L, AIFM1, AIG1, AKAP12, AKAP7, AKR1A1, AKR1B1, AKR1D1, ALAS1, ALCAM, ALDH1A2, ALDH1L2, ALDH3A2, ALDH5A1, ALDH7A1, ALDOA, ALG14, ALG5, ALG6, ALKBH4, ALKBH8, ALMS1, ALPK1, AMMECR1, AMN1, AMOTL1, ANGEL2, ANGPTL4, ANKFY1, ANKRD16, ANKRD33B, ANKRD37, ANKRD40, ANKRD44, ANKS1A, ANKS1B, ANO4, ANO6, ANP32E, ANXA1, ANXA11, ANXA2, AP1S3, AP4S1, AP5M1, APAF1, APCDD1, APCDD1L, APPL1, APPL2, ARAP1, ARAP2, ARF1, ARF4, ARGLU1, ARHGAP21, ARHGAP23, ARHGAP25, ARHGAP29, ARHGAP32, ARHGAP44, ARHGAP8, ARHGEF3, ARHGEF7, ARID5A, ARID5B, ARL5B, ARL6IP4, ARL6IP6, ARLN, ARMC8, ARMH3, ARPC5L, ARPIN, ARPP19, ARPP21, ARRDC1, ARRDC3, ARSD, ASB3, ASB4, ASCC3, ASPSCR1, ASXL1, ATAD1, ATF3, ATF6, ATF7IP2, ATG10, ATG3, ATG4A, ATL2, ATN1, ATOSA, ATP10A, ATP11C, ATP13A3, ATP1A1, ATP23, ATP2A2, ATP2B2, ATP2B4, ATP2C1, ATP8A2, ATP8B1, ATP9B, ATR, ATXN3L, ATXN7L1, AUH, AURKB, AZI2, B2M, B3GNT5, B4GALT1, B4GALT3, B4GALT4, B4GALT5, BACH1, BACH2, BAG3, BAG4, BAG5, BARD1, BATF, BATF2, BATF3, BAZ1A, BBS1, BBS2, BCAP29, BCAR1, BCAR3, BCKDHA, BCL2, BCL2A1, BCL2L14, BCL3, BCL6, BDH2, BET1L, BHLHE40, BICC1, BICD1, BIN2, BIRC2, BIRC3, BMAL2, BMP5, BMPR2, BMX, BNIP3L, BORCS7, BPNT2, BRD3, BRD4, BRF1, BRMS1L, BROX, BST2, BTBD19, BTG2, BTG3, BTNL9, BZW2, C17orf75, C1R, C1S, C1orf185, C1orf53, C1orf54, C20orf96, C21orf91, C2CD2, C2orf68, C3orf70, C4orf51, C5, CA4, CA5A, CAAP1, CABCOCO1, CACNA1A, CACNB2, CACYBP, CAGE1, CALCOCO1, CALCRL, CALHM5, CALR, CALU, CAMK1D, CAMK2D, CAMKMT, CANX, CARD10, CARD19, CARF, CARS1, CASD1, CASP10, CASP3, CASP7, CASP8, CASTOR1, CATSPERE, CAVIN2, CBFA2T3, CBX3, CBX5, CBX7, CCDC117, CCDC122, CCDC125, CCDC138, CCDC14, CCDC149, CCDC18, CCDC194, CCDC22, CCDC24, CCDC28A, CCDC6, CCDC68, CCDC82, CCDC85A, CCDC93, CCM2L, CCN1, CCND3, CCNE2, CCNG2, CCNJ, CCNK, CCSER2, CCT2, CCT4, CCT5, CCT7, CCT8, CD200, CD274, CD320, CD40, CD69, CD74, CD83, CD86, CDC16, CDC42EP2, CDC42SE2, CDHR3, CDHR4, CDK1, CDK10, CDK8, CDKN1A, CDYL2, CEBPB, CEBPD, CEMIP, CEMIP2, CEP152, CEP250, CEP43, CEP44, CEP57L1, CEP63, CEP68, CEP85L, CEPT1, CERT1, CFAP20DC, CFAP298, CFAP53, CFAP70, CFB, CFL1, CFLAR, CGAS, CGNL1, CH25H, CHAC2, CHCHD2, CHD1, CHD6, CHD9, CHKA, CHL1, CHML, CHMP4A, CHMP4B, CHMP5, CHN2, CHODL, CHORDC1, CHTOP, CIART, CIDEC, CIITA, CILK1, CIRBP, CKAP4, CLASP2, CLCC1, CLCN5, CLDND1, CLEC1A, CLEC1B, CLEC2B, CLEC3B, CLHC1, CLIC2, CLINT1, CLIP4, CLN6, CLOCK, CLTC, CLU, CLYBL, CMC4, CMPK2, CMTM2, CMTM8, CMYA5, CNDP1, CNDP2, CNGA4, CNOT11, CNOT4, CNOT8, CNPY2, CNTLN, CNTN4, CNTN5, CNTROB, COA5, COG4, COG5, COL23A1, COL4A1, COL5A2, COLGALT2, COMMD1, COMMD10, COPG2, COQ3, CORO2B, COX18, COX19, COX6A2, COX7A1, CPD, CPLX4, CPNE8, CPXM2, CRACR2A, CREB3L2, CREB5, CREBL2, CREG1, CRELD2, CRHR1, CRIM1, CRIP2, CRPPA, CRYBA1, CRYBG1, CRYZL1, CSF1, CSF3, CSNK1A1, CSRNP1, CSRP2, CTBP2, CTDSPL2, CTPS2, CTSS, CTSV, CTSZ, CUL2, CX3CL1, CXCL10, CXCL11, CXCL9, CYB561, CYB561A3, CYB5R3, CYBRD1, CYCS, CYLD, CYP2R1, CYP39A1, CYP4V2, CYP51A1, CYP7B1, CYSTM1, CYTH2, DAAM1, DAPK3, DAZAP2, DCAF17, DCAF6, DCLK1, DCP1B, DCP2, DCUN1D3, DCUN1D4, DDC, DDIAS, DDR1, DDX11, DDX3X, DDX60, DECR1, DEDD2, DEF8, DEGS2, DENND2C, DENND2D, DENND3, DENND5B, DEPP1, DEPTOR, DERA, DERL1, DFFA, DGKI, DHRS3, DHTKD1, DHX58, DHX9, DIAPH2, DIP2A, DIP2B, DIPK2A, DIRAS3, DIS3L, DLC1, DLGAP1, DLL1, DMAC2L, DMD, DMXL1, DNAAF2, DNAH2, DNAJA4, DNAJB1, DNAJB11, DNAJB12, DNAJB6, DNAJC1, DNAJC13, DNAJC3, DNAJC7, DNM3, DOCK3, DOCK6, DPP10, DPP3, DPP4, DPP8, DPYSL2, DRAM1, DRAM2, DRC10, DSCAM, DSCC1, DSN1, DTD1, DTD2, DTNBP1, DTWD1, DUSP11, DUSP16, DUSP2, DUSP5, DYM, DYNC1I1, DYRK3, E2F3, ECHDC1, ECHDC3, ECI1, ECM1, ECPAS, ECSCR, ECT2, EDEM1, EEA1, EEF1AKMT2, EEF2, EEIG1, EFCAB5, EFHD2, EFL1, EFR3A, EGFL8, EGFR, EGLN1, EGR1, EHD4, EIF1, EIF2AK2, EIF2AK3, EIF2AK4, EIF2B3, EIF2B4, EIF2S1, EIF3M, EIF4E, EIF4EBP2, ELAC1, ELF4, ELL, ELL2, ELOVL5, ELOVL6, ELP5, EMILIN2, EMP1, ENO1, ENOX1, ENPP1, ENPP6, ENTPD4, EOGT, EPB41, EPB41L2, EPB41L5, EPHA2, EPHA4, EPHX1, EPN3, EPS15, EPS15L1, EPSTI1, ERC1, ERC2, ERCC6L2, ERI3, ERLIN2, ERMARD, ERP44, ERRFI1, ESYT2, ETFDH, ETS2, ETV3, ETV6, ETV7, EVL, EXD1, EXOC3L1, EXOG, EXOSC7, EXOSC8, EXOSC9, EXT1, EZH1, F2R, F3, F5, F8, FAABTP, FAM111A, FAM111B, FAM133B, FAM135A, FAM13A, FAM13C, FAM149B1, FAM167B, FAM171B, FAM204A, FAM20B, FAM227B, FAM43A, FAN1, FANCC, FANCG, FBF1, FBLN1, FBXL2, FBXL4, FBXL6, FBXO17, FBXO22, FBXO25, FBXO39, FBXO7, FBXO9, FBXW7, FCHSD2, FDX1, FGD4, FGF12, FGF7, FGGY, FIG4, FILIP1L, FJX1, FKBP14, FKBP4, FKBP9, FLNB, FLOT1, FLT1, FMNL2, FMO1, FN1, FNDC3B, FNIP2, FOCAD, FOS, FOSL1, FOSL2, FOXJ3, FOXN3, FOXO3, FOXP1, FOXS1, FREM2, FRMD3, FRMD4A, FRMD4B, FRMD5, FRMPD4, FTSJ1, FUNDC1, FXR1, FYTTD1, FZD5, GAB3, GABRB2, GADD45A, GADD45B, GALNS, GALNT1, GALNT10, GALNT15, GALNT17, GALNT18, GALNTL6, GAREM1, GARRE1, GATA3, GBF1, GBGT1, GBP2, GBP5, GCH1, GCLC, GCLM, GDPD5, GEMIN7, GFOD1, GINM1, GJA1, GJC1, GKAP1, GLI2, GLMN, GLS, GMPS, GNA12, GNA13, GNAT1, GNB1, GNB4, GNG10, GNG11, GNG12, GNPDA1, GOLM1, GPANK1, GPATCH2L, GPBP1, GPC5, GPCPD1, GPD2, GPIHBP1, GPR155, GPR4, GPR63, GPRASP2, GPRC5A, GPRC5B, GRAMD2B, GREB1L, GRIA2, GRIA3, GRID2, GRIK2, GRIN2B, GRM7, GRN, GSDMD, GSK3B, GSPT2, GSTK1, GTF2I, GTF2IRD1, GTPBP10, GTPBP3, GUCY1A1, GUCY1A2, H2AZ1, HADH, HAO2, HAUS5, HBQ1, HCN1, HDAC4, HDIP1, HEATR3, HECTD2, HECW2, HERC4, HERC5, HERC6, HES4, HEXD, HGF, HIBCH, HIF1A, HIF3A, HIGD1A, HIKESHI, HINT3, HIVEP1, HIVEP2, HK1, HLA-DOB, HLA-DRA, HLF, HM13, HMCN1, HMGCR, HMGN3, HMOX1, HMOX2, HNRNPA2B1, HNRNPH2, HOGA1, HOMER1, HORMAD1, HRC, HS3ST4, HS6ST3, HSBP1, HSD17B7, HSD3B7, HSP90AA1, HSP90AB1, HSP90B1, HSPA13, HSPA4, HSPA4L, HSPA5, HSPA8, HSPA9, HSPB1, HSPD1, HSPE1, HSPG2, HSPH1, HYAL3, HYKK, IARS2, ICAM1, ICE1, ID2, IDH2, IDO1, IER2, IER3, IER5, IFFO2, IFI30, IFIH1, IFIT5, IFRD1, IFT46, IFT52, IGFBP2, IGFBP4, IKZF5, IL11RA, IL12A, IL13RA1, IL15, IL17RA, IL1RAP, IL1RAPL1, IL20RA, IL33, IL4R, IL6, IL6ST, ILDR2, IMPACT, INPP5A, INPP5K, INTS6, INVS, IPO5, IRAK2, IRF1, IRF4, IRF7, IRF8, ISG15, ISG20, ISOC2, ITGA9, ITGB1BP1, ITGB3, ITIH5, ITPK1, ITPRIPL1, IVNS1ABP, JAK2, JCAD, JCHAIN, JDP2, JMJD6, JUN, JUNB, JUP, KANK1, KANK3, KAT2B, KAZN, KCNAB1, KCNB2, KCND2, KCNH7, KCNMA1, KCNN3, KCNQ5, KCNT2, KCTD1, KCTD16, KCTD20, KCTD9, KDM3B, KDM5B, KHDRBS2, KHDRBS3, KIAA0319L, KIAA0513, KIAA0586, KIAA1191, KIAA1328, KIAA1549L, KIF13A, KIF1C, KIFC3, KIT, KITLG, KLC4, KLF11, KLF3, KLF5, KLF7, KLHDC1, KLHDC2, KLHL24, KLHL27, KLHL29, KLHL3, KLHL5, KMT5A, KPNA2, KSR1, KYNU, LACC1, LACTB, LAMA1, LAMA3, LAMA4, LAMB1, LAMC1, LAMC2, LAMP2, LAMTOR2, LAP3, LAPTM4A, LASP1, LBR, LCN2, LDAH, LDLR, LDLRAD3, LDLRAD4, LEF1, LEKR1, LFNG, LGALS3BP, LGALS8, LIFR, LIG1, LIMA1, LIMK2, LIMS2, LINS1, LMTK2, LONP2, LPAR6, LPCAT2, LPGAT1, LPIN2, LPP, LRATD2, LRP2BP, LRP4, LRP8, LRRC32, LRRC45, LRRC59, LRRC7, LRRC75A, LRRFIP2, LRRK1, LSR, LTBP1, LURAP1, LYN, LYPLAL1, M6PR, MACF1, MACROH2A1, MAD2L2, MADCAM1, MAEL, MAFF, MAGI1, MAGI2, MAGT1, MANBA, MANEA, MANF, MAP2, MAP2K1, MAP2K3, MAP2K5, MAP3K1, MAP3K14, MAP3K3, MAP3K5, MAP3K7, MAP4, MAP4K2, MAP4K4, MAPK10, MAPK6, MAPKBP1, MAPRE1, MARCHF3, MARCKS, MASP1, MAST2, MAST4, MAT2A, MAT2B, MBNL1, MBNL3, MBTD1, MCC, MCF2L, MCL1, MCM8, MCTP2, MDFIC, MDGA2, MDM2, MECOM, MED12L, MED15, MEGF6, METAP1D, METTL1, METTL14, METTL22, METTL25, METTL4, METTL6, METTL8, METTL9, MFNG, MFSD2A, MFSD8, MGAT4A, MGP, MICU2, MIMS2, MINDY1, MINDY2, MINK1, MIOS, MKNK1, MLKL, MLLT3, MMAA, MMD2, MME, MMP16, MMP28, MMRN2, MOB2, MOB3C, MORC3, MORF4L2, MOSPD2, MOV10, MPC2, MPDZ, MPG, MPPE1, MPZL1, MPZL3, MRAP2, MRE11, MRPL15, MRPL17, MRPL27, MRPS31, MRRF, MRTFB, MSH5, MSN, MSRB2, MT1A, MTA3, MTAP, MTARC1, MTCP1, MTERF1, MTFMT, MTHFD2L, MTHFR, MTMR1, MTMR3, MTR, MTRES1, MTRFR, MTSS1, MTUS1, MX1, MX2, MXD1, MXD4, MYADM, MYCBP2, MYD88, MYEF2, MYH9, MYO10, MYO18A, MYO1B, MYO1D, MYO9A, MYO9B, MYOZ2, MYPOP, N4BP1, N4BP2, NAA35, NAALAD2, NAB1, NABP1, NALF1, NAV1, NAV2, NBEAL1, NBN, NBR1, NCAM2, NCAPH, NCEH1, NCK1, NCOA7, NCOR2, NDFIP1, NDNF, NDRG1, NDRG3, NDST1, NDST3, NDUFV2, NEBL, NECAB1, NEDD4, NEDD4L, NEK1, NEK4, NEK5, NEK7, NELFA, NELL2, NEO1, NF1, NF2, NFASC, NFATC1, NFE2L2, NFE2L3, NFIA, NFIB, NFIL3, NFKB1, NFKB2, NFKBIB, NFKBIE, NFKBIZ, NFRKB, NFYA, NGLY1, NHERF2, NHS, NHSL2, NIBAN1, NIBAN2, NICOL1, NID2, NKAIN2, NKD2, NLK, NLRC5, NMI, NMT2, NOCT, NOL8, NOTCH2, NOTCH4, NOVA2, NOX5, NPAT, NPC1, NPDC1, NPHP3, NQO2, NR2F2, NR4A3, NRAP, NRCAM, NRG3, NRXN1, NSD1, NSD3, NT5C3A, NT5E, NTN1, NTN5, NUAK2, NUB1, NUBPL, NUCB1, NUDC, NUFIP2, NUMA1, NUP107, NUP50, NUP88, NXT2, NYX, OAS2, OASL, OAZ3, OCLN, ODR4, OGA, OGFOD3, OMD, OPA3, OPCML, OPHN1, ORC6, OSBPL3, OSBPL9, OSER1, OSGEPL1, OSMR, OTUD6B, OTULINL, OXCT1, OXSM, P2RY6, P4HA1, P4HA2, PABPC1, PABPN1, PAICS, PAK3, PAK5, PALMD, PALS1, PAM, PAMR1, PANX1, PAPOLA, PAQR5, PAQR6, PARD3, PARD6G, PARP11, PARP12, PARP14, PARP8, PARP9, PARVA, PATJ, PCCA, PCDH10, PCDH18, PCDH19, PCDHGA4, PCMTD1, PCMTD2, PCNX1, PCSK2, PDCD1LG2, PDE10A, PDE1A, PDE3B, PDE4B, PDE5A, PDE8B, PDIA3, PDIA4, PDIA6, PDK2, PDLIM1, PDLIM5, PEA15, PECR, PEX19, PEX5L, PFKFB3, PFKP, PGAP1, PGCKA1, PGM2, PGM5, PGS1, PHACTR1, PHACTR2, PHF11, PHF21A, PHF3, PHF6, PHKA2, PHLDA1, PHLDA2, PHLDB1, PHYH, PHYKPL, PI4K2B, PICALM, PIK3IP1, PIK3R3, PIM1, PIM3, PIP5K1B, PIR, PIWIL4, PKD2, PKHD1L1, PKIG, PKN1, PLA2G7, PLAG1, PLAGL2, PLAUR, PLCB1, PLCB4, PLCE1, PLCG1, PLD1, PLEC, PLEKHA1, PLEKHA5, PLEKHA7, PLEKHG1, PLEKHH2, PLEKHO1, PLEKHS1, PLGRKT, PLOD1, PLOD3, PLPP1, PLPP3, PLSCR1, PLXDC2, PLXNA4, PLXNB2, PM20D2, PMAIP1, PML, PNISR, PNKD, PNO1, PNPLA6, PNRC1, POC1B, POC5, POFUT3, POGLUT1, POLB, POLDIP3, POLM, POLR1D, POLR1F, POLR2K, PON2, POR, PPA1, PPA2, PPARA, PPARGC1B, PPFIA2, PPID, PPIL6, PPM1E, PPM1H, PPP1R10, PPP1R12A, PPP1R13B, PPP1R15A, PPP1R16B, PPP1R18, PPP1R3C, PPP1R9A, PPP2CB, PPP2R3A, PPP2R5B, PPT2, PRDM1, PRDM11, PREB, PRICKLE1, PRIMPOL, PRKAA1, PRKCA, PRKCE, PRKG1, PRKN, PRKRA, PRKX, PRMT3, PRPF18, PRPSAP1, PRR19, PRR5L, PRRX2, PRTG, PSIP1, PSMA2, PSMA3, PSMA5, PSMB4, PSMB8, PSMB9, PSMD11, PSMD14, PSMD7, PSME2, PTCD2, PTER, PTGES3, PTGR1, PTGS2, PTK2, PTK2B, PTMA, PTPN1, PTPN13, PTPN14, PTPN2, PTPRE, PTPRK, PTPRN2, PUS1, PXDC1, PXDN, PXMP2, QSOX1, QTMAN, RAB10, RAB11A, RAB12, RAB30, RAB37, RAB3GAP1, RAB3GAP2, RAB4A, RAB5C, RAB7A, RAB8B, RABAC1, RABEP1, RAC1, RAD1, RAD17, RAD18, RAD21, RALA, RALGAPA1, RALGDS, RALYL, RAMP1, RAMP3, RANBP2, RASA2, RASGRF2, RASGRP2, RASGRP3, RASSF3, RASSF5, RASSF8, RBFOX1, RBM18, RBM4, RBM8A, RBMS1, RBMS2, RBP1, RBX1, RCAN1, RCAN3, RCBTB1, RCOR3, RCSD1, RDH10, RDX, REEP5, RELB, RELL1, RELT, REXO5, RFC3, RFK, RFT1, RGL1, RGL2, RGN, RGP1, RGS17, RGS2, RGS4, RGS6, RHBDD1, RHBDF2, RHBDL3, RHOBTB1, RHOJ, RIC8B, RICTOR, RIGI, RIMS1, RIMS2, RIN3, RIPK1, RIPK2, RIPK3, RLF, RMI1, RMND5B, RNASEH1, RND1, RNF11, RNF122, RNF138, RNF144A, RNF144B, RNF152, RNF169, RNF19B, RNF214, RNF215, RNF24, RNF6, RNPC3, ROBO1, ROBO2, ROCK2, RORA, RP1, RP9, RPAP2, RPAP3, RPH3AL, RPS27L, RPS5, RPS6KA2, RRBP1, RSAD2, RSBN1L, RSRC2, RTN1, RTN4, RUBCNL, RUFY2, RUNDC3B, RUNX1T1, RUSC1, RUSC2, RYBP, RYR2, S100A11, S100PBP, SAAL1, SACS, SAMD4A, SAMD9, SAMHD1, SAP130, SASS6, SAT1, SATB1, SBDS, SBNO2, SCAP, SCAPER, SCARB2, SCN8A, SCRN3, SDCBP, SDF4, SEC14L1, SEC22C, SEC23B, SEC24A, SEC24D, SEC61A1, SEC63, SECISBP2, SEL1L3, SELENOS, SELP, SEMA3F, SEMA3G, SEMA7A, SENP8, SEPHS1, SEPTIN11, SERINC5, SERPINB1, SERPINB6, SERPINE1, SERPINE2, SERPING1, SERPINH1, SESTD1, SFMBT2, SFXN1, SGCZ, SGPP2, SGSM3, SGTA, SH2D3C, SH3BGRL2, SH3BP2, SH3BP5, SH3GL1, SH3PXD2A, SH3PXD2B, SH3TC1, SHB, SHCBP1L, SHISA5, SHLD1, SHPK, SHPRH, SHROOM4, SIAE, SIAH1, SIK1, SIPA1L2, SIRT5, SKAP2, SLC12A1, SLC12A4, SLC12A6, SLC12A8, SLC12A9, SLC15A3, SLC16A14, SLC16A6, SLC17A8, SLC19A3, SLC1A5, SLC22A5, SLC22A6, SLC24A2, SLC24A3, SLC25A12, SLC25A17, SLC25A20, SLC25A24, SLC25A25, SLC25A28, SLC25A40, SLC25A6, SLC29A1, SLC2A1, SLC35B3, SLC35D1, SLC35D2, SLC37A3, SLC38A1, SLC38A2, SLC38A3, SLC38A5, SLC38A6, SLC38A9, SLC39A10, SLC39A14, SLC39A8, SLC40A1, SLC41A1, SLC41A2, SLC43A2, SLC46A3, SLC49A4, SLC4A4, SLC4A7, SLC52A3, SLC5A6, SLC60A1, SLC6A6, SLC6A9, SLC71A2, SLC7A1, SLC7A11, SLC7A2, SLC7A5, SLC7A7, SLC7A8, SLC8A1, SLC9A7, SLC9A8, SLCO1A2, SLCO2B1, SLCO4A1, SLF1, SLIT2, SLIT3, SLU7, SMAD1, SMAP1, SMARCA4, SMC2, SMG7, SMNDC1, SMOX, SMURF1, SMURF2, SNAP25, SNAP91, SNAPC1, SNAPC5, SND1, SNRNP70, SNRPC, SNTG1, SNX10, SNX15, SNX19, SNX6, SOAT1, SOCS1, SOCS3, SOD2, SORT1, SOX13, SP140, SPAG9, SPARCL1, SPART, SPATA16, SPATS2, SPATS2L, SPIC, SPIDR, SPIN1, SPINT2, SPNS2, SPOCK2, SPPL2A, SPRED1, SPRED3, SPRY1, SPSB1, SPSB3, SPTA1, SPTAN1, SPTLC1, SQLE, SQSTM1, SREBF2, SRGAP3, SRP9, SRPX2, SRR, SRSF5, SRXN1, ST6GAL1, ST6GALNAC1, ST6GALNAC2, ST6GALNAC3, ST7, ST7L, STAG2, STAP1, STARD8, STAT1, STAT3, STAT5A, STC1, STC2, STIM1, STING1, STIP1, STK3, STK40, STOX1, STOX2, STRA6, STRADA, STRBP, STRIP1, STRIP2, STX11, STX6, STX8, STXBP1, STXBP5L, STYX, SUFU, SUGT1, SUMF2, SUN2, SUPT3H, SUPT6H, SUPT7L, SVIL, SVIP, SWAP70, SYN2, SYNJ2, SYNPO, SYNPO2, SYS1, SYT1, TAF15, TAF5, TAL1, TAP1, TAP2, TAPBP, TARBP1, TAS1R3, TATDN3, TBC1D17, TBC1D2B, TBC1D30, TBC1D32, TBC1D4, TBPL1, TBXA2R, TBXAS1, TCEANC2, TCF3, TCF4, TCF7L2, TCFL5, TCIRG1, TCP1, TCP11, TCP11L1, TCP11L2, TCTN2, TDP1, TEAD4, TELO2, TENM2, TENM3, TENM4, TENT4B, TERF2, TERF2IP, TET1, TEX10, TFB1M, TFDP2, TFG, TFPI2, TFRC, TGFB2, TGFB3, TGM2, THBD, THBS1, THOC1, THSD1, THSD7A, THUMPD1, THYN1, TIA1, TIAM2, TICAM1, TIFA, TIGAR, TIMM22, TIMP1, TIRAP, TKFC, TLCD2, TLDC2, TLE1, TLE3, TLK2, TLN2, TLR4, TM4SF1, TM6SF1, TM7SF3, TMC1, TMED8, TMEM108, TMEM132B, TMEM132D, TMEM143, TMEM170A, TMEM178B, TMEM184C, TMEM220, TMEM231, TMEM41B, TMEM47, TMEM65, TMEM80, TMEM87B, TMOD3, TMPO, TMPRSS6, TMTC1, TMTC2, TNFAIP1, TNFAIP2, TNFAIP3, TNFSF13B, TNIP1, TNIP3, TNPO1, TNRC6B, TNRC6C, TNS1, TOGARAM1, TOM1, TOR1AIP2, TOR3A, TOX4, TP53BP2, TPCN1, TPK1, TPM3, TPMT, TPRG1L, TPT1, TRA2B, TRAF1, TRAF2, TRAF3, TRAF3IP2, TRAF3IP3, TRAF6, TRAFD1, TRANK1, TRAPPC2, TRAPPC2L, TRERF1, TRIB1, TRIB3, TRIM14, TRIM16, TRIM21, TRIM24, TRIM25, TRIM26, TRIM35, TRIM44, TRIM56, TRIP10, TRIQK, TRMO, TRMT2B, TRPM3, TRPM4, TRPS1, TRRAP, TSC22D2, TSEN15, TSEN54, TSHZ3, TSKU, TSNAX, TSPAN13, TSPAN5, TSPAN6, TTC13, TTC21B, TTC23, TTC33, TTC38, TTC39C, TTC5, TTF2, TTLL5, TUBB, TUBB6, TUBE1, TUT4, TWSG1, TXNDC11, TXNDC9, TXNRD1, TXNRD3, TYMS, UACA, UAP1, UBA7, UBAP1, UBASH3B, UBB, UBC, UBD, UBE2A, UBE2D1, UBE2D3, UBE2D4, UBE2E2, UBE2H, UBE2L6, UBE3D, UBIAD1, UBQLN1, UBR1, UBTD2, UFM1, UGCG, UGDH, UGGT1, UHMK1, ULK1, UNC5C, UNC79, UPK1B, UPP1, URB1, URI1, USHBP1, USP15, USP18, USP25, USP28, USP3, USP43, USP46, USP53, UTP25, UVRAG, UVSSA, UXS1, VASH2, VCP, VCPIP1, VEGFA, VEGFC, VIM, VMP1, VPS13A, VPS13C, VPS29, VPS37B, VPS9D1, VWA5A, WARS1, WASHC5, WDFY1, WDFY2, WDR47, WDR48, WDR62, WDR86, WDR91, WDTC1, WIPI1, WNK1, WRAP53, WRAP73, WSB2, WTAP, WWP1, XAF1, XBP1, XIAP, XKR4, XPO6, XPOT, XRCC1, YAP1, YARS2, YBX3, YPEL2, YPEL5, ZBED1, ZBED5, ZBP1, ZBTB14, ZC3H12C, ZC3H6, ZC3H7A, ZC3HAV1L, ZCCHC2, ZCWPW1, ZDHHC14, ZDHHC17, ZDHHC23, ZFAND2A, ZFAND4, ZFAND5, ZFP14, ZFP2, ZFP36, ZFPM2, ZFYVE21, ZGPAT, ZHX2, ZIC3, ZMAT4, ZMYM2, ZNF106, ZNF140, ZNF169, ZNF174, ZNF180, ZNF2, ZNF217, ZNF24, ZNF248, ZNF250, ZNF280D, ZNF286A, ZNF3, ZNF346, ZNF362, ZNF382, ZNF395, ZNF398, ZNF511, ZNF516, ZNF527, ZNF529, ZNF569, ZNF598, ZNF605, ZNF624, ZNF652, ZNF672, ZNF684, ZNF76, ZNF789, ZNF81, ZNF862, ZNRF2, ZNRF3, ZRANB1, ZSWIM2, ZSWIM4, ZSWIM6, ZSWIM9
